Source: Rummagene, which extracts columns of genes from supplementary tables. Genes are given as human symbols even where the study used another organism, and not in the table's order.

Genes (67): AKT1, ALK, APC, AR, ARAF, ATM, AXL, BCL2L11, BRAF, BRCA1, BRCA2, CCND1, CD74, CDK4, CDK6, CDKN2A, CTNNB1, CYP2C19, CYP2D6, CYP3A4, DDR2, DPYD, EGFR, ERBB2, ERBB3, ERBB4, ESR1, FGF19, FGF3, FGF4, FGFR1, FGFR2, FGFR3, FLT3, HRAS, IDH1, IDH2, IGF1R, JAK1, JAK2, KARS1, KDR, KIT, MAP2K1, MET, MTOR, MYC, NF1, NOTCH1, NRAS, NTRK1, NTRK2, NTRK3, PDGFRA, PIK3CA, PTCH1, PTEN, RAF1, RB1, RET, ROS1, SMAD4, SMO, TOP2A, TP53, TSC1, TSC2
Column: Table_1.docx-0-Gene_Symbol
Caption: CA and evaluated by a panel covering hotspot regions of 68 key cancer-related genes (**Supplementary Table 1**)  Sixty-eight cancer-related Genes sequenced in our panel  Click here for additional data file

Paper: PMC8415777
